Paper: PMC11318074
Gene lists read by software from the paper's tables and supplementary files (Rummagene). Names were converted to human gene symbols, whatever the organism studied; row order is not kept.

Column: main.nxml-Table_1-Gene; mmc2.xlsx-Table_S11-Unnamed_7
Genes (14): TENM4, PKP3, KTN1, EFNB2, HDAC2, DOCK7, PLEC, DAAM2, FEZ1, SPTBN1, HSPA5, CTNNA1, MYO10, MACF1

Column: mmc2.xlsx-Table_S1-Unnamed_4
Genes (441): LTBP1, SMS, WNT7A, FRAS1, TOGARAM1, WASHC5, ZC4H2, KIF15, KDM4B, FGF8, SMAD3, TXNL4A, FGFR1, GLI2, AMER1, SMC1A, TGFBR1, ZNF462, POLR1C, DYNLT2B, HID1, MED13L, ZMPSTE24, CNTNAP1, NIPBL, MED25, PTDSS1, CHRNG, NSDHL, NUP107, KCNK9, AMMECR1, RUNX2, HRAS, PAX3, TGFB3, HS2ST1, VAX1, GPC3, CEP120, DVL1, KISS1R, SPRY4, EYA1, TSR2, DDX59, PSAT1, HNRNPH1, FSHB, ALX3, ECEL1, TCTN3, GNRH1, BCOR, WDR19, DOK7, DHCR24, EFTUD2, RIC1, TBX15, WNT3, KLHL41, ANAPC7, COLEC11, NEK1, TRAPPC9, SPECC1L, SCARF2, ZIC3, TNNT3, MPDZ, NEB, ZSWIM6, RPS28, SHH, KYNU, SLC35A3, EARS2, STXBP1, PPP3CA, FGD1, EIF5A, HS6ST1, DUSP6, NKX2-5, ATN1, TCTN2, PIGN, SF3B4, GABRA3, STAC3, GJB2, EVC, FGF17, POLR1D, RAB5IF, MED12, STAG2, ARCN1, C2CD3, STIL, GREB1L, CCDC32, MAPRE2, SELENOI, FZD2, MUSK, WDR35, MYOD1, FAM50A, PIEZO2, KATNIP, PIGO, TGIF1, METTL23, NSMF, TELO2, DHCR7, EFNB1, RB1, PTCH1, CNOT2, SOX11, CHST14, JARID2, CILK1, ZBTB24, TBX2, KCNJ2, ARID2, COL11A2, SLC35D1, SUFU, DYNC2I1, CHRND, KIFBP, B9D2, NAE1, HYAL1, FLNA, IL17RD, MAN2C1, RYR1, KAT5, FANCL, ACBD5, TMEM67, SOX9, GNRHR, TWIST2, GMPPB, SIX3, ROBO1, ZBTB18, CDH1, GJA1, KCNJ13, MSX1, PQBP1, RAD21, ATRX, MEGF10, PORCN, CD96, DIS3L2, B4GALT7, RPS23, FLRT3, INTU, G6PC3, SOX2, HOXA2, FLVCR2, WT1, NFASC, RAPSN, PTPN11, EPG5, IFT140, TAPT1, ACO2, CHSY1, THOC6, SMO, ADCY6, EPB41L1, DYNC2LI1, RPS26, DVL3, PIGV, FANCF, TFAP2A, SPINT2, FOXP2, HDAC8, POLR1A, RBM8A, PHGDH, DLX5, GDF11, BUB1B, NECTIN1, SETD1B, DONSON, GLI3, SMPD4, CEP290, SMAD4, OFD1, PLCH1, SKI, PIGL, FKBP14, B3GALT6, FAM20C, EVC2, TGFBR2, FRA10AC1, FBXW7, YAP1, PIBF1, B3GLCT, ATP6V1E1, NUAK2, SMG9, EIF4A3, SEC23A, PEX2, ANK1, CC2D2A, DHODH, LEMD2, EIF3F, HAAO, COL9A2, BPNT2, CHD7, RPL26, MITF, RPL5, ALG9, PEX5, PROKR2, SMCHD1, KMT2D, TBX1, POLR1B, PHF8, LRRC32, SLC25A24, MEIS2, RBM10, SEMA3A, RPGRIP1L, ANKRD17, CTCF, FAM111A, TFE3, XYLT1, FAM149B1, NKX2-6, GDF6, ASXL1, SLC26A2, MKS1, ESCO2, KANSL1, HNRNPK, PEX7, RECQL4, MASP1, GATA3, ZEB2, RAI1, TBX22, PREPL, SATB2, NAA10, FLNB, ORC1, LRP4, PGAP2, EBP, IPO8, PRDM13, LMX1B, NXN, ZIC2, COLEC10, ACTB, WDR11, TGDS, SNRPB, TCOF1, CHUK, SLC35B2, TMCO1, NRAS, DDX3X, FOXC2, KRAS, CDKN1C, CPLANE1, SUMO1, TP63, HYLS1, DNMT3B, HSPG2, FGF9, EED, IFT43, COL11A1, CDON, EMG1, CRLF1, KDM1A, IFT57, TAC3, RAX, ARHGAP31, TTC21B, CENPF, L1CAM, RPS19, PRR12, CYP26C1, SRY, FOXE1, TBX4, IRF6, RARB, PITX1, EDNRA, MTHFR, SCUBE3, FGFR3, CASK, TTN, POMT2, MYMK, ALPL, PROK2, IFT80, PIK3R2, PGM1, KISS1, SPOP, KIF7, SLC10A7, HUWE1, TRRAP, IFT172, GMNN, GNB1, ATR, TNNI2, IGF2, DLX4, IFT52, SMC3, ERBB3, OTX2, IFT81, DZIP1L, ANOS1, DYNC2I2, PDZD8, TWIST1, EIF2S3, TUBB, MYH3, HPGD, GAD1, PLCB4, MEOX1, ERCC5, MID1, WBP11, ALX1, WNT4, MYO18B, PGAP3, LHB, KAT6A, GNAI3, CKAP2L, KIAA0586, SEC61A1, STAMBP, GATA6, TCF12, FTO, BMPER, NEDD4L, BMP4, TACR3, IFT74, SON, PIGA, ROR2, SCNM1, MYL11, SC5D, UQCC2, WNT5A, POMT1, ACTG1, SF3B2, CDC45, B3GAT3, TMEM216, PRRX1, CDC6, GRHL3, STRA6, PPP2R3C, BMP2, KDM6A, NBN, CHRNA1, MSX2, MAGEL2, MBTPS2, MAP3K7, NHLH2, COG1, FEZF1, RSPO2, FGFR2, COL2A1, RPL11, DYNC2H1, NUP188, KIF22, HRURF, SIAH1, CDH11, RIPK4, SMOC1, CTNND1, CREBBP

Column: mmc2.xlsx-Table_S2-Unnamed_1
Genes (251): GAB1, TP53, DLX5, TWIST1, AP2B1, KIFBP, FUZ, PDS5A, NSD2, CCN2, KDF1, GRB2, SH3PXD2A, TCTN2, SUFU, SHH, HS2ST1, PGAP2, GSK3B, ACVR2A, SC5D, PDGFC, GLG1, BMP7, SLC32A1, TBC1D32, EFNB1, ADAMTS6, BMP2, ACAN, ARHGAP29, DHCR7, ADAMTS3, GRHL3, CTNNB1, RAD23B, LRP6, SOX2, TBX1, EDNRA, GDF11, PDSS2, PTCH1, DNM2, INPP5E, PNN, PAX9, SERPINH1, HSPG2, DPH1, MNT, SMO, SMAD7, HAAO, ROR2, CPLANE2, ILK, PITX1, NPRL3, IFT140, RSPO2, IRF6, CCP110, FGF10, SOX5, SKOR2, GSKIP, MIDN, MEGF8, TENT5C, CREBBP, PRDM16, TRAPPC10, UGDH, CPLANE1, CASK, CRK, ANP32B, ADGRA2, DICER1, CDK20, SNAI2, FGF9, DZIP1L, CRAMP1, QSOX1, LUZP1, MAP3K7, EYA1, LOXL3, SFN, SOX11, CASP3, CDC42, MEN1, PRRX1, OSR2, GPC6, IGF2, FZD2, FOLR1, EDNRB, FGFR1, FRAS1, WNT5A, GLI3, HOXA2, CHD7, RECQL4, HSD17B7, PLXND1, RYR1, ITGAV, VAX1, FOXC2, PBX1, SATB2, RUNX2, LHX8, KIF7, TP63, MSX1, JAG2, HDAC3, TGFBR1, BMP4, ACVR1, WRN, GBX2, PKDCC, SOX9, SOS1, AMER1, TGFBR2, KCNJ13, GAS1, NOSIP, ITGB8, COL2A1, DLX2, KIF20B, SP8, KAT6A, WDPCP, PRICKLE1, EGFR, PCSK5, MEOX2, CHUK, SIM2, IHH, ERMP1, NABP2, KCNJ2, PDGFRA, OFD1, OCA2, FBXW7, DLX1, ROBO1, DHRS3, MAPK1, BARX1, KYNU, EFNB2, TGDS, QRICH1, ZEB1, KIF3A, SLC13A4, TMEM107, TFAP2A, FST, ADAMTS20, VEGFA, EDN2, PIGA, PDS5B, PLOD3, MN1, PCNT, IFT25, TAPT1, FOXF2, PORCN, HOXB7, WNT9B, FBXO11, ESRP1, WDR19, ZMYND11, PIGV, SPRY2, TBX2, IFT172, BMPR1A, NXN, TCOF1, LRP2, TBX22, MSX2, TRPS1, CYP51A1, FIGN, SNX3, DLG1, EDN1, TGFB2, HAND2, ITGA5, CDKN1C, INHBA, PHC1, SLC35D1, CYP26B1, PAX3, GAD1, FGFR2, TGFBR3, GABRB3, COLGALT1, GLI2, MKS1, RFNG, GOLGB1, RPGRIP1L, TGFB3, FOXE1, CTNNBIP1, BNC2, CILK1, NOG, LDB1, ITGB1, CHRD, PYGO2, MYBPHL, JMJD6, ASXL1, NRP1, IFT88, GLCE, SUMO1, HAS1, SCLT1, RYK, SLMAP, FGF18, WLS, FLNA, SMOC1

Column: mmc2.xlsx-Table_S3-Unnamed_6
Genes (853): CLSTN1, ATXN7, ATAD3A, MKX, PLEC, APOB, ALDH3B1, SH3PXD2B, TFAP2C, GREB1, SLC4A1, CFTR, DTX3, ZCCHC2, ATL2, PKHD1, RUSC1, NACAD, CFAP90, CDH20, ASIC2, TTPA, AGAP1, TGIF1, RAB11FIP1, UMODL1, FADS1, SMARCA4, SOX18, PARP1, UMOD, KMT2B, FLVCR1, BCAS3, PDZD7, ALOX5, LCTL, CRYL1, FOCAD, ARHGEF28, CHD7, DLL4, FKBP10, COLEC12, FAM227A, IFT122, MICALL2, MATN2, TLN1, ZMIZ1, KIF7, DRD4, EPX, GRHPR, PAH, OSBPL5, TTC7A, BCR, TSEN54, DSCAM, MAD1L1, CUL3, C18orf63, UNK, TMTC1, FEZ1, NEUROG3, MDC1, GEMIN4, DROSHA, SPIDR, CCDC110, OAZ1, FAF1, HYAL1, FAM135B, TWF2, HDAC4, PPP1R36, EME2, KMT2C, DHH, S1PR5, ARHGAP24, MAPK11, MAST4, ABCB5, ELF3, TIMM44, CD200R1, VPS13A, PTPRU, HEPACAM, SPAG16, ZC3H7B, ZNF251, RBM20, RNF216, RBM14, FBF1, NAP1L2, KIF3B, FANCD2OS, SIRAL2, NIPAL3, SNTG1, PSMD13, HDAC2, RTEL1, MPRIP, HIRA, OR8G1, MUC20, UBAP2, DAO, ZC3H13, TMC6, IRX4, NIPBL, MEST, DENND4B, DNHD1, SLC19A1, INTS6, MMP9, METRN, ZNF438, MYH7B, CDH1, IRF2BP1, PCNT, PSPC1, TP63, JAK1, HLA-DRB5, FSBP, RP1L1, DDC, LOXL3, SHF, PTPRZ1, MEI1, ARHGAP12, TRPV3, CELF2, PEX7, POP5, ZNF814, TTYH3, CD36, ABCB11, DNAH10, DPP10, TXN2, TENM4, ECD, BUB1B, UBN1, CCNL1, TRANK1, MEN1, ST14, CAMSAP1, SLC16A8, PARP8, ADAM12, KRT6A, FAM47C, LTA4H, MTBP, EEF1A1, TBX3, UTP20, SOX30, MED24, MUC3A, TGS1, NPAS4, DCHS2, ZNF407, UNC5D, CCDC150, EEIG1, PPP1R21, LTBP2, SNX29, MYO10, ARHGAP10, KCNJ15, CNTNAP1, SFRP1, MUC16, PDK1, ETFDH, SMPD4, EVPL, PRPS1, MAPK6, HDAC7, MIA3, RANBP2, SCRIB, NRAP, AGO1, DLX6, TSPEAR, C16orf89, DCAF4L1, HSPG2, MED16, SPDEF, GPR156, CCDC144A, NEFH, PKP3, IGFLR1, CHRNA10, LRRIQ3, GALNT1, MKI67, SSTR5, GLUD2, SHANK3, RFX1, PI4KB, CLIP1, TPRG1L, PNPLA2, EPB41, TGM7, AARS2, ZNF860, GABBR1, SLC25A16, SEMA4D, AGER, MAP3K4, DHX8, F11, MYO1G, GRIN2A, KMT2D, CRTC3, OR2V2, LZTS2, PLEKHA6, RABGAP1, EIF5A, DGKH, BTBD19, ILDR1, SLC4A3, CCT8, KDM6B, SC5D, PAOX, ERGIC3, ROBO3, KRT36, SAYSD1, TDRD15, GNB2, DDHD1, GSE1, RNPS1, MAP3K10, TXNDC5, SP3, ZNF429, LRFN2, HRNR, DCP2, SLC4A8, PRICKLE1, IFNAR1, TRIM7, ACAD10, BTNL9, FERMT3, UFC1, TSHR, OR4X2, CENPV, PITPNB, KIFC2, THADA, CDH2, USH1C, JPH3, TLR5, ALX4, MACF1, AMDHD1, MAP3K11, KIF9, RPL5, CASKIN2, ZNF485, SDC3, SENP2, KCNA7, GPR35, KAZN, OGFR, TUBB4B, NUTM2F, MKRN2, KIRREL3, PCSK5, ZNF462, SIM2, RUVBL1, ABCA8, NUPR1, VPS54, MAP1S, C1orf146, LRFN3, NOTCH3, KMT2E, CR1, COA7, BIN1, CPS1, UPB1, SUSD1, RECQL4, VWCE, ZNF844, ANKIB1, FLNA, ACSBG1, CUL7, IL17RA, ANKRD11, ASPM, KANK2, TMEM14A, PIK3R2, ZDHHC7, TCERG1, PTCH1, PELI2, LYAR, PRIM2, NOC3L, GTF3C5, ZSWIM5, CLPB, KRT10, RTTN, PMVK, ZNF737, TCTN1, MCCC1, PTPRK, TRMT10B, PIKFYVE, CASD1, MC5R, BEGAIN, WDFY4, DLG2, SDF4, MOCS1, NUP214, TPST2, SHISA6, CHD9, ZNF689, GLRA3, SHH, TOPBP1, EXOC4, AEBP1, WNT2, TRIM5, ATP2B3, GRHL3, CORO1B, FAM131A, C5, ELL, PAN3, GALNT5, RRAS2, CEP112, SMG6, CEP63, FDXR, KIFC1, NPC2, ARL16, NCKAP1, CASP14, DNAH5, AGPAT3, ZNF513, ZNF805, LIMD1, ACADSB, CTTNBP2, SATB2, TBX18, PAXIP1, TNS3, ZNF77, VAV2, INSC, SGCB, SCN1A, HMCN2, AMN, RHCG, CD8B, VWA2, AGBL1, TPRN, DOCK4, PPP2R5D, SPNS2, PRTG, ZNF862, MGAT1, SEC14L3, NNAT, DCDC1, MAML2, SGPP1, MDN1, TSLIG3B, TRPC6, AHNAK2, NUSAP1, GALNT12, GRP, RALB, EIF4G3, SLC33A1, EIF2AK3, PRAM1, MUC19, SPTBN4, PTMA, MPPE1, SASH3, SUPT6H, EXOC5, DNAH17, C1GALT1, SLC2A4, ARHGAP28, CDH23, CEP68, EXT2, PTPRN, SCARA5, C12orf42, PTPRE, PLIN2, CTNNA1, SACK1B, MUC5B, EIF3G, SERINC2, PAPPA, LILRA2, EFNB2, DMBT1, KCNQ5, FAM13B, AKT1, ARHGAP33, TTC13, ATRAID, VCX3A, BSX, ERBB3, SLC52A1, TUBGCP2, ITPR2, MALRD1, DLGAP2, COL6A6, UBR7, COX6B2, JUNB, SPTB, TULP4, POLK, ACLY, ARHGAP35, XDH, ACAP2, KRTAP10-7, FBXO46, TCF20, BSG, DOCK6, CLDN17, SPTBN2, COL1A1, PATL2, DCHS1, SPEN, EXOC8, ATAD3C, DHX58, SAMD9L, COL2A1, POU3F2, SLX9, IZUMO1, CDC37, KTN1, SMG1, FAAH, OR1A1, IMPDH1, HOXC5, ELFN1, DXO, FHOD3, TEKTIP1, SPHKAP, IFT140, SLC67A2, CBLC, ACTL6A, DOK6, FRMD8, TMEM86B, ZDBF2, ABHD2, MICALL1, TANGO6, SIT1, SEC16A, SETD2, ANO8, AAK1, COL27A1, OR9Q1, ABAT, CLUL1, B3GALT4, DFFB, DAAM1, MECP2, OR4K15, PAM, PLA2G2D, TMPRSS11D, PARP11, E2F5, TNFSF13B, ATP8A1, ZZEF1, MCM7, SOX8, REXO1, PLEKHM2, OBSCN, USPL1, ZNF33A, SIRT1, ZMYM1, HFM1, PTPN18, CAMK2B, PKNOX2, PPP1R12B, ABCC12, GRAMD4, ADAM8, DUSP1, ABCC10, TNIP3, TKT, HIPK1, JMJD8, COL18A1, CSMD3, CBX7, TNRC18, ERC1, OR4A16, MARK1, GLB1L2, POGLUT1, SERPINB7, NR3C2, SLFN14, PPIL4, ANK1, ARHGEF12, FCN2, MUC5AC, MAN1B1, NR2F2, LONRF1, SLAIN2, AVPR1B, ZMYM5, CYP2S1, DPPA4, SRPK1, SEMA3C, CFAP210, SYNE1, CARHSP1, IDE, ALG13, EPB41L4A, CLMP, MS4A2, VCP, TFAP2A, SPANXN1, NLRP4, TAF15, SPTBN1, SBNO2, MYO3A, LRIG3, ALDH18A1, KIAA0586, RBFOX1, SMAD4, DNAJC3, SI, RNF40, DHRS3, THBS3, ODAD3, STIP1, MFSD12, TBC1D22B, ATP2A1, DEAF1, SPTBN5, PASK, GALT, ANKRD17, SOD2, ZNF287, GCH1, DGKI, BCL3, FGFR1, MAGI2, HIVEP1, ASCC3, TTC27, NRCAM, ERAP1, ANKFY1, NF1, NPAT, FAM186A, SACS, CTNND1, FAM161A, SCRT1, CEBPZ, SLC20A1, ZNF334, DERL3, JUP, PPP4R2, VRK2, PMM1, MCF2L2, GIGYF2, UEVLD, POPDC3, UGGT2, MUC4, ZFHX3, BTN3A3, PLCG1, NEDD4L, COL14A1, MBD4, GRID2, KLHL25, ZNF425, ACAN, MLIP, HIGD1C, PTF1A, LDHB, FRYL, ANKDD1A, OSBPL10, NALF1, DEPDC5, SERPINF2, IRF6, CES4A, DNAJC17, RIMS2, FBXL7, DHX29, VILL, HSPA2, ZBTB45, MYH7, NCKAP1L, ZNF397, CHIT1, PLIN4, GNAS, SLIT1, PTGER4, GGT1, SYTL3, FLG2, PPP2R2B, TAAR8, ATG9B, GEMIN5, ST6GALNAC1, NPAP1, OSBP2, YARS2, SLC39A1, HMCN1, GUCY2D, KRTAP5-5, SYNM, HSPA5, LRSAM1, PTPRT, HMX2, DAAM2, HLA-DRB1, STARD7, P4HA3, IQCC, ZNF445, CALD1, MED23, CORO6, PPL, CHSY1, COG1, GPR68, ATP8B1, SYN3, RAP1GAP, GAD2, HCAR2, CSMD1, MYOM2, ASPRV1, MAPK8IP1, SHROOM3, EBNA1BP2, USP28, DAGLB, ADCY3, EPPK1, NAA25, FTO, ATP9B, SLC5A10, CPSF2, MYO18B, DR1, PXDN, PER1, SLC35A5, PADI1, ENTREP1, GTPBP1, HSD17B11, ABCA1, JSRP1, RBM15, IGSF3, DHDH, PRSS3, PRRC2C, ZNF66, BTAF1, YPEL3, GPX1, CRMP1, COL11A1, MDGA1, SLC2A9, ANKRD1, CCDC106, MUC21, ZFHX4, FSIP1, ZBED4, SPMIP4, AGO2, MINK1, TTN, CRISP2, EPHB2, SLC26A9, DHX40, GOT2, PRUNE2, DNAH1, CGNL1, PLXNA2, AGO3, NAV1, BAZ1B, NHSL1, HDAC1, GSK3A, WNT4, ZNF598, TRIM4, NOL11, PGM3, WDR35, RBBP6, DUSP6, ARHGAP17, ZNF219, SH2B3, FHOD1, GPR37, DOCK7, AGGF1, MCM2, CCNI, TICRR, PIK3C2G, AMACR, MAN2B1, IPO4, F5, SSH2, SPATA31H1, RPS6KA2, AOAH, KRT84, CSNK2A1, GEM, NRXN3, UBALD1, FGF6, RRAGD, KLB, NHS

Column: mmc2.xlsx-Table_S4-Table_S4_List_of_CL_P-DNV_and_CL_P-OMIM_genes
Genes (230): NUPR1, ERGIC3, TMPRSS11D, TICRR, SOX30, AGBL1, MKX, HIPK1, DFFB, AOAH, RNPS1, SYNE1, KLB, PPIL4, HIRA, POP5, PLEKHA6, TTN, PTF1A, TAAR8, SLIT1, PITPNB, OSBPL5, UBALD1, COL1A1, DAAM2, EPHB2, KANK2, FAM186A, KLHL25, SLFN14, DPPA4, DHX40, DGKI, SH2B3, MATN2, RRAS2, SI, AGGF1, CRYL1, GEMIN5, ZFHX3, DAAM1, CSMD1, ASIC2, SP3, HDAC2, NF1, GTPBP1, HSPA5, PCSK5, CASD1, DSCAM, CDC37, SLC16A8, MAGI2, PTPRN, NLRP4, HOXC5, ITPR2, WDR35, AGAP1, TKT, ABAT, MAD1L1, KMT2C, UGGT2, TFAP2C, AGO2, EEF1A1, MAP3K4, ALG13, KIRREL3, PRPS1, SGCB, TIMM44, MACF1, MUC3A, THADA, MYO3A, ROBO3, ZNF287, ATL2, LIMD1, GRIN2A, CLIP1, UFC1, ZSWIM5, CSNK2A1, NAP1L2, NACAD, CTNNA1, SEMA4D, PTMA, ACAP2, MPPE1, UBN1, VCX3A, PRUNE2, SPEN, NOC3L, PRRC2C, SDC3, DOCK7, S1PR5, PARP11, ACTL6A, DDC, PKP3, FEZ1, ARHGEF28, LZTS2, SUSD1, SMG6, MINK1, HSPA2, CAMK2B, CUL3, SPTBN2, SNTG1, GNAS, CLPB, ALDH18A1, GALNT1, ARHGAP10, VPS54, UBAP2, MYH7B, TBX3, ZCCHC2, MS4A2, POU3F2, TTC27, CLMP, DLX6, SIT1, DNAH10, INSC, ANKRD11, BTAF1, CORO1B, AMACR, ATRAID, TRPV3, MKRN2, CRTC3, MUC20, PRICKLE1, MAPK8IP1, TXNDC5, ADCY3, MARK1, FRYL, FADS1, COX6B2, CPS1, CBX7, DAO, DTX3, TENM4, LOXL3, DGKH, ARHGAP33, DHX8, SETD2, KTN1, PLCG1, LRIG3, CENPV, PLEC, POGLUT1, FERMT3, C1GALT1, CEBPZ, PMVK, DMBT1, AGO3, MPRIP, MYH7, LRRIQ3, GTF3C5, JUNB, FCN2, GIGYF2, CCDC150, IRF2BP1, EFNB2, PTPRZ1, SATB2, PRIM2, BCL3, UMODL1, VAV2, MYO1G, CDH2, GSK3A, COA7, CEP112, SPTBN1, EIF3G, VCP, GEMIN4, COL14A1, UNK, ZNF598, TTYH3, BCAS3, IL17RA, EIF4G3, ATP8B1, RBM15, ZFHX4, SH3PXD2B, GPR35, KRT84, SHANK3, SPTBN4, SRPK1, ATAD3C, GALT, GRP, NIPAL3, HSD17B11, FDXR, MYO10, F11, DNAH1, NR3C2, ASPRV1, TNS3

Column: mmc2.xlsx-Table_S4-Unnamed_1
Genes (23): GAD2, MDN1, CCNL1, SEC16A, ZNF219, PLXNA2, POPDC3, MACF1, SMAD4, PAPPA, SBNO2, PNPLA2, SOX18, PADI1, MEN1, PPP2R5D, VRK2, RPL5, OR2V2, HIVEP1, TBC1D22B, TLR5, HSPA2

Column: mmc2.xlsx-Table_S6-Unnamed_6
Genes (60): MPPE1, FEZ1, ARHGAP33, SH3PXD2B, MYO3A, NF1, AGAP1, SPTBN4, MYH7, DNAH10, PITPNB, DNAH1, ZCCHC2, CAMK2B, MACF1, SPTBN1, DAAM2, HIPK1, SPTBN2, ITPR2, ASIC2, SLIT1, HDAC2, ADCY3, GIGYF2, SHANK3, SNTG1, GSK3A, MPRIP, CPS1, TTN, MYO1G, SYNE1, MARK1, MYO10, BCAS3, CDH2, KIRREL3, MAGI2, DAAM1, TENM4, EPHB2, UBAP2, KTN1, DSCAM, SPEN, CTNNA1, PTPRZ1, OSBPL5, PKP3, EEF1A1, CORO1B, EFNB2, DOCK7, ATP8B1, HSPA5, MYH7B, PLEC, SEMA4D, POU3F2

Column: mmc2.xlsx-Table_S12-Unnamed_7
Genes (47): RSPO2, GLI3, CTNND1, SOX11, EIF3F, MSX1, GRHL3, FLNB, ALX1, SMC3, TBX2, WNT5A, IRF6, TGIF1, ARHGAP31, GPC3, TP63, ACTG1, FRAS1, BMP4, FGFR1, FGF8, EFNB1, WNT4, CHD7, PAX3, GATA3, RPL5, HUWE1, RIPK4, SIX3, WNT3, IFT74, MSX2, ALX3, RPS19, FOXP2, FLRT3, SUMO1, ACTB, FZD2, PHGDH, SF3B2, TFAP2A, ROR2, CDH1, ERBB3

Column: mmc2.xlsx-Table_S21-Unnamed_2
Genes (75): BARX1, PKDCC, BMPR1A, UGDH, PRRX1, TGFB2, SNAI2, TGFBR3, SOX11, SFN, PDS5B, MEOX2, PITX1, NRP1, GOLGB1, FOXF2, TMEM107, COL2A1, TP63, SNX3, PNN, RUNX2, PTCH1, ZEB1, FLNA, LHX8, FOXE1, ANP32B, PDGFRA, PLXND1, GRB2, IGF2, NXN, CDKN1C, SOX5, TRPS1, CASP3, RYR1, CHD7, ACVR2A, HSPG2, OSR2, SH3PXD2A, EDNRA, HS2ST1, SOX9, GLG1, CREBBP, BNC2, TBX1, ROBO1, SIM2, FIGN, MN1, EFNB1, ARHGAP29, PDGFC, FGFR1, TWIST1, GPC6, ITGB1, WLS, BMP4, DHRS3, IRF6, COLGALT1, GAS1, SERPINH1, FZD2, SMO, RYK, TFAP2A, SOX2, PAX9, WNT5A

Column: mmc2.xlsx-Table_S22-Unnamed_2
Genes (70): COL11A1, COL2A1, MEGF10, ATP6V1E1, TCF12, SOX9, ERBB3, DUSP6, CHRNG, SCARF2, MEIS2, CDKN1C, NEB, ARCN1, PRRX1, MYH3, SON, SOX2, EDNRA, MYMK, PSAT1, HS2ST1, ZEB2, ATRX, TNNT3, CDH11, FKBP14, TWIST2, RUNX2, MAPRE2, HPGD, FLNA, KLHL41, SMC1A, TBX1, CRLF1, MYOD1, TTN, SEC61A1, PEX2, LTBP1, RYR1, HRAS, SEC23A, NRAS, CREBBP, STAC3, SEMA3A, TP63, PPP3CA, SPINT2, PITX1, GNAI3, SKI, HSPG2, XYLT1, BMP4, RB1, NAA10, RAPSN, FAM111A, L1CAM, SMO, TWIST1, FOXE1, ZNF462, COL9A2, IGF2, ROBO1, PIEZO2
